Gene lists read by software from the paper's tables and supplementary files (Rummagene). Names were converted to human gene symbols, whatever the organism studied; row order is not kept.

Genes (9): CAT, GAPDH, HMOX1, IL10, IL4, IL6, MUC2, SOD1, TJP1
Column: antioxidants-13-01550.nxml-Table_1-Target_Human

Paper: PMC11673850
